Source: Rummagene, which extracts columns of genes from supplementary tables. Genes are given as human symbols even where the study used another organism, and not in the table's order.

Genes (31): NAPA UNC5B MYLK4 REEP6 H4C5 ZNF676 ESF1 DOK7 RGPD1 SVEP1 EIF4G2 KLHL17 RPL21 USP18 KCNJ16 APC2 HSD17B4 ACADSB COL12A1 NUP153 PLPBP C8G KDM5B SLIT1 ZNF853 ADAMTS19 CCAR2 FTSJ3 PPIL4 CSMD1 MAML2
Column: 41431_2021_883_MOESM1_ESM.xlsx-PPM7900HomoHemiRecessive-Geneti-Unnamed_7
Caption: was performed on an Illumina HiSeq 2500 instrument (Illumina, San Diego, CA, USA) with **1**  Supplemental Table 1

Paper: PMC8484552
